Paper: PMC7058603
Source: Rummagene, which extracts columns of genes from supplementary tables. Genes are given as human symbols even where the study used another organism, and not in the table's order.

Column: 18_2019_3217_MOESM4_ESM.xlsx-Pscan-Unnamed_2
Caption: Supplementary material 4 (XLSX 111 kb)
Genes (14): CENPB E2F1 E2F4 EGR1 EGR3 KLF16 KLF5 SP1 SP2 SP4 TFAP2A ZIC1 ZIC3 ZIC4

Column: 18_2019_3217_MOESM4_ESM.xlsx-Pscan-Unnamed_7
Caption: Supplementary material 4 (XLSX 111 kb)
Genes (12): E2F1 E2F3 E2F4 EGR1 HINFP KLF16 SP1 SP2 SP4 ZIC1 ZIC3 ZIC4
